Source: Rummagene, which extracts columns of genes from supplementary tables. Genes are given as human symbols even where the study used another organism, and not in the table's order.

Genes (16): CYP2R1, SLC34A3, FGF23, OCRL, FAM20C, CLCN5, SLC34A1, ENPP1, NHERF1, GNAS, DMP1, FGFR1, CYP3A4, PTH1R, VDR, CYP27B1
Column: v1.xml-Table_1-Gene

Paper: PMC6927676
